Paper: PMC10651457
Gene lists read by software from the paper's tables and supplementary files (Rummagene). Names were converted to human gene symbols, whatever the organism studied; row order is not kept.

Column: main.nxml--Associated_gene
Caption: Only interactions were found in PD and MS and listed in the **Table 4**  The table presents a list of identified Up-regulated or Down-regulated miRNAs related to the genes they interact with for Parkinson's and Multiple Sclerosis. In addition, the last column provides the rsID name of the SNPs present within the target geneDown-regulatedDown-regulatedUp-regulatedUp-regulatedUp-regulatedUp-regulatedUp-regulatedERGL3MBTL3CLEC16AEVI5Up-regulated
Genes (5): PILRA, CFAP410, KIF5A, CYP2R1, TMEM175

Column: mmc2.xlsx-AD-Unnamed_1
Caption: Supplementary material Table 2: SNPs that obtained independent associations with the 5 neurodegenerative diseases
Genes (23): HLA-DRB1, ECHDC3, CD2AP, ALPK2, TOMM40, PICALM, KAT8, ZNF652, PTK2B, ABCA7, EPHA1, NECTIN2, ADAM10, BIN1, SLC24A4, SORL1, CASS4, ADAMTS4, CR1, SCIMP, CLU, CLPTM1, CLNK

Column: mmc2.xlsx-ALS-Unnamed_1
Caption: Supplementary material Table 2: SNPs that obtained independent associations with the 5 neurodegenerative diseases
Genes (6): CLCN3, KIF5A, SLC9A8, CFAP410, TNIP1, UNC13A

Column: mmc2.xlsx-PD-Unnamed_1
Caption: Supplementary material Table 2: SNPs that obtained independent associations with the 5 neurodegenerative diseases
Genes (10): BAG3, MAPT, BST1, TMEM175, CYP2R1, SYT11, MCCC1, HIP1R, SNCA, GBA1

Column: mmc2.xlsx-MS-Unnamed_1
Caption: Supplementary material Table 2: SNPs that obtained independent associations with the 5 neurodegenerative diseases
Genes (14): L3MBTL3, EVI5, CD86, HLA-DRB1, RGS1, CD58, CLEC16A, SHMT1, IL2RA, MMEL1, ANKRD55, ERG, TNFRSF1A, MAZ

Column: mmc3.xlsx-Foglio1-ALS
Caption: Supplementary material Table 3: Functional annotations of genes containing the SNPs associated with the 5 neurodegenerative diseases
Genes (40): CYP2R1, HLA-DRB1, CD86, UNC13A, TNFRSF1A, CD2AP, CLU, CLEC16A, PICALM, CLPTM1, EVI5, MTR, TNIP1, EPHA1, APOE, ADAM10, CFAP410, ECHDC3, PTK2B, ZNF652, ABCA7, PILRA, TOMM40, CASS4, CLCN3, ERG, KAT8, IL2RA, BIN1, MAZ, SHMT1, HIP1R, BAG3, SORL1, L3MBTL3, CR1, SLC24A4, TMEM175, SLC9A8, GFI1
